Source: Rummagene, which extracts columns of genes from supplementary tables. Genes are given as human symbols even where the study used another organism, and not in the table's order.

Genes (525): AARSD1 ABCE1 ACACB ACAT2 ACTG2 ACTL6A ACYP1 ADA ADAMTS9 ADAMTSL5 ADCY3 ADCY9 ADISSP AFMID AGPAT5 AHSA1 ALYREF AMD1 AMER1 ANAPC7 ANKRD26 ANLN AP3M2 AP4B1 ARHGEF19 ASF1B ASNS ASPM ATAD2 ATAD3A ATP5MC1 AUNIP AURKB B3GALNT1 BCL2 BCS1L BLM BOP1 BRI3BP BUB1B BYSL C1QBP C1QTNF6 C6orf141 CA12 CA2 CACYBP CAD CALB2 CASP8AP2 CAV1 CCDC117 CCDC14 CCDC167 CCDC34 CCN5 CCNA2 CCND3 CCNE2 CCP110 CCT2 CD44 CDC25A CDC45 CDCA2 CDCA3 CDCA4 CDCA5 CDCA7 CDCA7L CDCA8 CDH18 CDK2 CDT1 CEBPZ CELSR2 CEMIP2 CENPE CENPF CENPH CENPI CENPK CENPL CENPN CENPP CENPU CEP55 CEP83 CEP85 CGAS CHAF1B CHD9 CHEK1 CHPT1 CHTF18 CIP2A CKAP2L CKLF CKS1B CMSS1 COCH COL12A1 COL5A1 COQ2 CRELD2 CSE1L CTNNAL1 CTPS1 CTSD CXCL12 CYP1A1 CYP1B1 CYP26B1 DCBLD2 DCK DCLRE1B DDX10 DDX21 DDX39A DDX55 DEGS2 DEK DEPTOR DHCR7 DHRS2 DIAPH3 DKC1 DNAH17 DNAJA1 DNMT1 DOK7 DPY19L1 DPYSL2 DSN1 DTL DTYMK E2F1 E2F2 E2F6 E2F7 EBP EEF1E1 EIF2B3 EIF5A EIF5B ELOVL2 ELOVL5 EMG1 ENTR1 EPS15L1 ESF1 EXO1 EXOSC3 EXOSC8 EXOSC9 FADS1 FAM216A FAM217B FAM222A FANCD2 FANCL FARSA FBXO5 FCMR FEN1 FGFRL1 FIRRM FJX1 FKBP4 FKBP5 FOS FOXC1 FOXM1 FOXN2 FREM2 FSCN1 G6PD GAL GART GCLM GEMIN4 GEMIN6 GFRA1 GGH GINS2 GINS3 GMNN GPATCH4 GPR19 GPR68 GPRIN1 GPX2 GREB1 GTF3A GTPBP3 H2AZ1 H4C3 HELLS HERC5 HMGB2 HPRT1 HROB HSP90AA1 HSP90AB1 HSPA4L HSPA8 HSPA9 HSPB8 HSPD1 HSPE1 HSPH1 IARS1 IDE IFRD2 IGFBP4 IL17RB IL20 INSIG1 IPO4 IQGAP3 IRAK1 IRS1 IRS2 ISOC1 JAK2 JPH1 KCNK15 KCNK5 KCNK6 KHDRBS3 KIF11 KIF14 KIF15 KIF21A KIF5B KLHL23 KNTC1 KRT13 L2HGDH LAS1L LDHA LETM1 LHX4 LIG1 LMNB1 LMNB2 LONRF2 LRIG1 LRP8 LRR1 LTV1 LYAR LYPD6 MAD2L1 MASTL MCM10 MCM2 MCM3 MCM4 MCM7 MDC1 MELK METTL1 MICB MIS18BP1 MKI67 MLH1 MMS22L MPHOSPH9 MPPED2 MSH6 MTBP MTFP1 MTFR2 MTHFD1 MTHFD1L MTX3 MYB MYC N4BP2 NAA15 NCAPD3 NCAPG NCR3LG1 NDC80 NEIL2 NEIL3 NETO2 NHERF1 NME1 NOC3L NOL8 NOLC1 NPY1R NRIP1 NRM NUDT5 NUDT8 NUP107 NUP155 NUP160 NUP188 NUP205 NUP210 OIP5 OLFM1 ORC1 OTUD6B PA2G4 PAGR1 PAICS PAPSS2 PASK PBK PCDH19 PCLAF PCNA PCOLCE2 PCP4 PDCD5 PDE6A PDLIM3 PDSS1 PDZK1 PFAS PFKP PGR PHGDH PHIP PHLDA1 PIM1 PIMREG PIP4K2A PIR PKIB PKMYT1 PLK4 PLOD2 POGLUT1 POLA2 POLD1 POLD2 POLE POLE2 POLE4 POLQ PPAT PPFIA4 PPM1E PPM1K PPRC1 PRADC1 PRC1 PRIM1 PRKDC PRMT5 PRSS23 PSMD1 PTGES PTP4A1 PUS1 PYCR1 RAD51C RAD54B RAD54L RAI14 RANBP1 RAPGEFL1 RARA RBM14 RBM24 RBM28 RDX RECQL4 REEP1 RERG RET RFC3 RFC4 RFC5 RFWD3 RHOBTB3 RIMS4 RMI2 RPA3 RPL29 RPL39L RPP40 RPS15 RPS21 RPS6KA4 RPS7 RRM1 RRM2 RRP9 RRS1 RSRC1 RUVBL1 SAAL1 SAC3D1 SAMD1 SDF2L1 SEH1L SELENOI SEMA3B SFN SFR1 SFXN2 SGK3 SGO1 SGO2 SIAH2 SKP2 SLBP SLC19A1 SLC22A5 SLC25A10 SLC25A15 SLC25A19 SLC27A2 SLC29A1 SLC2A1 SLC39A6 SLC39A8 SLC3A2 SLC6A14 SLC7A1 SLC7A5 SMC2 SMC3 SMC4 SNRPA SNRPA1 SNX10 SOX3 SPAG5 SPC25 SPDL1 SPINK4 SPOCD1 SPTSSA SRPRA SRPRB SRSF2 SSB SSC4D STC1 STC2 STIL STIP1 SULF1 SUPT16H SUSD3 SUSD4 SYTL4 TACC3 TAGLN2 TBC1D31 TCF19 TEDC1 TEDC2 TELO2 TFDP1 TFF1 TFRC TGIF2 TH THBS1 THBS4 THNSL1 THOC5 TICRR TIMELESS TIMM21 TIPARP TIPIN TK1 TLN2 TMEM158 TMEM237 TMEM38B TMEM97 TMPO TOMM40 TOP2A TOPBP1 TOR3A TPD52L1 TPR TRAP1 TRIP11 TRIP13 TSEN2 TSEN54 TSKU TTF2 TTK TTL TUBB TUBB2B TUBB3 TUBB4B TUBB6 TUBG1 TYMS UBE2T UCHL5 UCK2 UHRF1 UNG UNKL UPF3B USP37 VGF VRK1 VXN WDR12 WDR4 WDR62 WDR75 XRCC3 ZNF480 ZNF488 ZNF721 ZWINT
Column: supp_gku471_nar-00330-web-b-2014-File006.xlsx-over-expressed_target_genes-Unnamed_10
Caption: Supplementary Data

Paper: PMC4086064
